Gene lists read by software from the paper's tables and supplementary files (Rummagene). Names were converted to human gene symbols, whatever the organism studied; row order is not kept.

Genes (15): KIR2DL3 KIR2DL5A KIR2DL5B KIR2DS3 KIR3DL1 KIR3DL2 KIR3DS1 KIR2DS5 KIR2DS1 KIR2DL2 KIR3DL3 KIR2DL4 KIR2DL1 KIR2DS4 KIR2DS2
Column: jcm-13-00258.nxml--Gene_Clusters
Caption: versus 5 of 16 [31.3%]; p = 0.017; OR = 4.3; 95% CI 1.4–13.8 (**Table 2**)  Genetic influence of KIR genes in MERS patientsn = 32 (%)KIR2DL1KIR2DL2KIR2DL3KIR2DL4KIR2DL5KIR2DL5AKIR2DL5BKIR3DL1KIR3DL2KIR3DL3KIR2DS1KIR2DS2KIR2DS3KIR2DS4KIR2DS4DKIR2DS4FKIR2DS5KIR3DS1KIR2DP1KIR3DP1KIR3DP1DKIR3DP1F

Paper: PMC10779705
